Gene lists read by software from the paper's tables and supplementary files (Rummagene). Names were converted to human gene symbols, whatever the organism studied; row order is not kept.

Genes (6): C6orf136, PKD1, RNF186, RUNX3, SH2D3A, TPPP3
Column: 41598_2025_Article_29123.nxml-Table_2-Gene

Genes (22): APBB1IP, CANT1, CELSR1, CLDN15, CRTC1, ECE1, FMO5, GCNT1, GSTO2, KANK1, KDELR2, KDM4B, KIAA2013, MACROD1, N4BP1, NLRP6, NOTCH1, PDGFRL, PGGHG, SLC25A10, TCF20, ZNF217
Column: 41598_2025_Article_29123.nxml-Table_4-Gene

Genes (15): CLDN15, HDHD3, ITPR2, JMY, KDM4B, KIAA2013, LCT, LFNG, LMTK1, MICAL3, MPP7, N4BP1, PGGHG, PTTG1IP, SLC25A10
Column: 41598_2025_Article_29123.nxml-Table_5-Gene

Genes (13): ACTN4, DNASE1, GATA2, JAK3, LGMN, MFNG, MYO1G, PKD1, RASAL3, RUNX3, SBNO2, SIPA1, SLC12A2
Column: 41598_2025_29123_MOESM1_ESM.docx-0-Immune_cell_function

Genes (1671): A4GALT, AACS, AADACL4, AARS1, ABCA2, ABCA7, ABCB8, ABCC1, ABCC3, ABHD16B, ABL1, ABLIM1, ABLIM2, ABO, ABR, ACACA, ACADS, ACAP1, ACAP3, ACBD5, ACE, ACHE, ACOXL, ACP7, ACSF2, ACSF3, ACSS2, ACTB, ACTN4, ACTR2, ADA2, ADAM15, ADAMTS13, ADAMTS17, ADAMTS2, ADAMTS7, ADAP1, ADARB1, ADAT3, ADCY3, ADCYAP1R1, ADD1, ADD3, ADGRB1, ADGRD1, ADGRG1, ADGRL1, ADISSP, ADSS1, ADTRP, AEBP1, AFAP1L1, AFF1, AFF2, AGAP1, AGAP2, AGO4, AGPAT2, AGPAT3, AGRN, AGTPBP1, AHNAK, AHNAK2, AKAP17A, AKR7A3, ALAD, AMBRA1, AMN, AMZ1, ANG, ANGEL2, ANGPTL4, ANKH, ANKRD11, ANKRD33B, ANKRD63, ANO2, ANO9, ANPEP, ANTKMT, ANXA9, AOPEP, AP2A2, AP4E1, APBB1IP, APOC4, APOL3, APRT, AQP1, ARAP3, ARHGAP22, ARHGAP25, ARHGAP27, ARHGAP30, ARHGAP33, ARHGAP39, ARHGAP45, ARHGAP8, ARHGDIG, ARHGEF1, ARHGEF10, ARHGEF16, ARHGEF18, ARHGEF28, ARHGEF37, ARID1B, ARID3A, ARID5A, ARMC9, ARSG, ART5, ASIC1, ASIC2, ASMTL, ASPG, ASPNAT, ASPSCR1, ATAD3B, ATAD3C, ATCAY, ATG16L2, ATL2, ATOH1, ATP13A3, ATP2B4, ATP2C2, ATP5F1D, ATP6V0A1, ATP6V0A2, ATP6V0C, ATP6V1C2, ATP8B3, ATXN10, AXIN1, B3GALNT2, B3GNT3, B3GNT8, B4GALNT2, B4GALT7, BAHCC1, BAIAP2, BAIAP2L2, BARX2, BASP1, BCAT1, BCAT2, BCL11B, BCOR, BCR, BDH1, BHLHA9, BICRA, BIN2, BLTP3A, BMP15, BNIP3L, BOK, BRD1, BRD3, BRI3BP, BRME1, BRSK2, BTBD2, BUD31, C10orf105, C11orf24, C13orf46, C14orf180, C16orf78, C16orf86, C17orf67, C1QTNF5, C1QTNF8, C1orf105, C1orf116, C1orf159, C20orf204, C2CD4C, C2CD4D, C3, C6orf132, C6orf136, C8orf58, C9orf152, C9orf85, CABIN1, CABLES2, CACNA1A, CACNA1C, CACNA1G, CACNA1H, CACNA2D4, CACNB2, CACNG1, CACTIN, CALCB, CALML3, CALML4, CAMK2B, CAMK2G, CAMKK2, CANT1, CAPG, CAPN1, CAPN12, CAPN15, CAPN3, CAPNS1, CAPS, CAPSL, CARD10, CARD11, CARHSP1, CARMIL2, CASKIN1, CASTOR1, CASZ1, CAVIN4, CBARP, CBFA2T2, CBFA2T3, CBFB, CCDC102A, CCDC12, CCDC180, CCDC182, CCDC187, CCDC24, CCDC57, CCDC78, CCDC8, CCDC85C, CCDC88B, CCDC88C, CCDC9, CCDC9B, CCM2L, CCN6, CCND1, CCND3, CCR10, CCR7, CD2AP, CD2BP2, CD300A, CD37, CD74, CD81, CD82, CD93, CDC25A, CDC25B, CDC42EP1, CDC42EP2, CDC42EP4, CDCA7L, CDH22, CDH23, CDH3, CDH4, CDHR5, CDK11B, CDK18, CDK9, CDRT15L2, CDX2, CEACAM5, CELF5, CELSR1, CEND1, CEP112, CEP164, CEP170B, CEP192, CEP72, CERK, CES2, CFAP251, CFAP74, CFAP77, CFAP92, CFL1, CFLAR, CGB7, CHAC1, CHD1, CHGA, CHMP4B, CHN2, CIROZ, CLDN15, CLDN3, CLDN4, CLDN9, CLEC16A, CLEC2D, CLIC3, CLK2, CLMB, CLMP, CLPSL2, CLSTN1, CLTB, CMIP, CMKLR1, CMTM2, CNKSR1, CNNM4, CNPY1, COG1, COL13A1, COL14A1, COL18A1, COL23A1, COL2A1, COL4A2, COL5A1, COL6A2, COMT, COMTD1, COQ3, COQ6, COX4I1, COX4I2, COX7A1, CPEB3, CPLANE2, CPLX1, CPNE5, CPPED1, CPZ, CREB3L3, CRIP1, CRLF2, CRMP1, CRTC1, CSF3R, CSRNP2, CST3, CST7, CTBP1, CTBP2, CTCFL, CTDP1, CTDSP1, CTIF, CTSB, CTSZ, CTTN, CUX2, CXCL5, CXCR3, CXXC5, CYB561, CYB5D2, CYB5R3, CYCS, CYFIP1, CYP19A1, CYP26A1, CYP26B1, CYP2W1, CYP4F12, CYRIB, CYTH4, DAB2, DAG1, DAGLA, DAO, DAPK2, DAPK3, DAZAP1, DBN1, DBNDD1, DBP, DCAF6, DCBLD1, DCDC2C, DDA1, DEDD, DEF6, DENND1C, DENND3, DGKD, DGKQ, DGUOK, DHDH, DHRS4, DIP2A, DIP2C, DIPK1B, DISC1, DLGAP2, DLGAP4, DLK1, DNAAF5, DNAH1, DNAH10, DNAH14, DNAH17, DNAI1, DNAJA4, DNAJB12, DNASE1, DNMT3A, DOCK1, DOCK11, DOCK6, DOK3, DOK4, DOLPP1, DOT1L, DPEP1, DPF2, DPM2, DPP9, DPPA4, DRC11, DRC7, DRD3, DRD4, DTX1, DUOXA2, DUSP6, DUSP8, DVL1, EBF1, EBF4, EBI3, EBLN2, ECE1, ECEL1, ECH1, EDEM1, EDN2, EEF1D, EEIG1, EFNA1, EFNA2, EGFL7, EGLN2, EGR1, EGR3, EHBP1L1, EIF3D, EIF4E2, EIF4EBP3, ELF2, ELF3, ELF4, ELFN1, ELK3, ELL, ELMO1, ELMO3, ELN, ELP3, EML1, EML3, ENAH, ENG, ENGASE, ENPEP, ENPP2, ENTPD8, EP400, EPHB2, EPHB3, EPN1, EPOP, EPPK1, EPS15L1, EPS8L2, ERAS, ERCC6, ERCC6L, ERCC6L2, ERGIC3, ERICH1, ERN2, ERVH48-1, ESCO1, ESPN, ESRP2, ETS2, ETV3, EVA1C, EVL, EXD3, EXOC3L2, EXOC3L4, EXOC7, EXOSC4, EYA3, FAABTP, FAAP20, FAF2, FAM110A, FAM161A, FAM163B, FAM169A, FAM174B, FAM180B, FAM193A, FAM20C, FAM220A, FAM222A, FAM222B, FAM3A, FAM47E, FAM53A, FAM53B, FAM78A, FAM90A26, FARP1, FARP2, FASTK, FAXDC2, FBN3, FBRSL1, FBXL18, FBXL22, FBXL6, FBXO41, FBXW4, FBXW5, FCGBP, FFAR2, FGF3, FGFRL1, FGGY, FGR, FHAD1, FHIP2B, FHOD3, FIGNL2, FKRP, FLI1, FLII, FLNB, FMO5, FNBP1, FOXD2, FOXK2, FOXL1, FOXN3, FOXQ1, FOXRED2, FPGS, FRMD1, FRMD4A, FRMD4B, FSCN2, FUNDC2, FUOM, FZD5, FZR1, GABRG3, GABRP, GADD45B, GALNT2, GALNTL5, GALR1, GAPDH, GAS2L1, GAS6, GATA2, GATA5, GATA6, GBGT1, GCNT1, GDI2, GDPD3, GFI1, GFI1B, GGT6, GINS2, GIPC1, GK, GLE1, GLI2, GLI4, GLS, GLYCTK, GMDS, GNA11, GNA12, GNA15, GNG13, GOLPH3L, GPER1, GPR132, GPR137, GPR153, GPR26, GPR35, GPR84, GPRC5C, GPSM1, GPT, GRAMD4, GRB10, GREB1, GRHL3, GRIN2C, GRK6, GRM4, GRM6, GRSF1, GSE1, GSG1L, GSK3A, GSTO2, GTF2I, GTF2IRD1, GTF3A, GTF3C1, GUCY2D, H4C3, HAUS8, HCN2, HDAC10, HDAC4, HDHD3, HELZ2, HEXIM1, HEYL, HGFAC, HGS, HHEX, HIPK2, HIVEP3, HLX, HM13, HMG20B, HMOX1, HNF1A, HNF4A, HORMAD2, HOXA1, HOXA2, HOXA3, HOXA5, HOXA9, HOXB7, HOXB8, HOXB9, HOXD4, HPCAL1, HS3ST6, HS6ST1, HSD17B14, HSF5, HSH2D, HSPA4L, HSPB9, HSPG2, HTRA3, HUS1, HYLS1, ICAM3, ICE1, ID3, ID4, IDE, IDH3G, IER5, IFFO1, IFI6, IFITM1, IFITM5, IFNL4, IGF1R, IGF2BP1, IGF2BP3, IGFALS, IGFBP3, IGLL1, IKZF1, IKZF4, IL10, IL12RB1, IL17C, IL17RB, IL17RE, IL2RB, IL31RA, IL3RA, IL6R, INF2, ING2, INHBB, INO80D, INPP5A, INPP5D, INPPL1, INSIG1, INSR, INTS1, INTS6L, IP6K3, IQCK, IRAK1, IRF2BPL, IRF8, IRS2, ISM2, ISYNA1, ITGA3, ITGAM, ITGAX, ITGB1BP1, ITGB2, ITGB4, ITGB7, ITM2C, ITPA, ITPK1, ITPKA, ITPR2, JAG2, JAK3, JAKMIP3, JCAD, JMJD8, JMY, JOSD2, KANK1, KANK2, KANK4, KANSL1, KAT8, KBTBD12, KCNE5, KCNF1, KCNMA1, KCNQ1, KCNQ2, KCTD15, KCTD17, KCTD2, KDELR2, KDM2A, KDM4B, KHDC4, KHSRP, KIAA0232, KIAA0930, KIAA1614, KIAA2012, KIAA2013, KIF26A, KIF26B, KIFC3, KLC1, KLF13, KLF2, KLF5, KLHDC4, KLHDC7B, KLHL26, KLHL32, KLHL33, KLHL6, KLHL8, KRT20, KRT8, KRTAP5-11, KRTCAP3, KSR1, LAIR2, LAMA3, LAMA5, LAMB3, LAMC3, LANCL2, LARGE2, LAT2, LBH, LCK, LCN15, LCP1, LCT, LDHB, LDLRAD3, LDLRAD4, LDLRAP1, LEP, LFNG, LGALS3BP, LGALS4, LGMN, LHPP, LHX6, LIAS, LIG1, LIMK1, LIMK2, LLGL2, LMAN1L, LMO1, LMO2, LMTK1, LMX1B, LOC102724652, LOC400499, LOXL3, LRCH3, LRFN1, LRFN3, LRFN4, LRP1, LRRC28, LRRC37A3, LRRC43, LRRC73, LRRIQ3, LRRN2, LSAMP, LSM14A, LSP1, LTA, LTB4R, LTBP3, LTBR, LTK, LUZP4, LY6H, LY6L, LYL1, MACROD1, MAD1L1, MADCAM1, MAF, MAFK, MAG, MAMSTR, MAN2A2, MANBAL, MAP2K2, MAP3K2, MAP7D1, MAPK1, MAPK15, MAPKAPK3, MARCKS, MAST1, MATR3, MBNL1, MBP, MCC, MCF2L, MCRIP2, ME1, MED13, MED15, MEF2C, MEGF6, MEIG1, MEIS1, METRNL, MEX3D, MFHAS1, MFNG, MFSD6L, MGAT1, MGAT5B, MGLL, MGST2, MIB2, MICAL3, MICALL1, MICALL2, MIER2, MINDY1, MISP, MISP3, MKRN1, MLC1, MLLT1, MMP14, MMRN2, MN1, MNT, MOB1A, MOB3A, MORC3, MORN3, MOV10L1, MPP7, MRGPRG, MROH6, MRPL11, MRPL23, MRPL38, MSC, MSH6, MSLN, MST1R, MTA1, MTF2, MTHFD1L, MTMR9, MTSS1, MTUS1, MUC5AC, MUC5B, MVK, MVP, MYBL1, MYBPC2, MYCBP2, MYEOV, MYH10, MYH11, MYH14, MYH9, MYL10, MYLK, MYO10, MYO15B, MYO1C, MYO1G, MYO5B, MYO9B, MYRF, MZB1, N4BP1, NAA10, NACC2, NADK, NAGK, NAGLU, NAV1, NCOR2, NCS1, NDP, NDUFB11, NEIL1, NEU4, NEURL1, NEUROD6, NFAM1, NFATC1, NFATC2, NFE2L3, NFIA, NFIX, NFKBIA, NGEF, NHERF2, NHS, NHSL1, NHSL3, NIBAN2, NKAP, NLRC3, NLRP6, NOB1, NOL11, NOL4L, NOP14, NOSIP, NOTCH1, NPEPPS, NR4A2, NR5A1, NRARP, NRGN, NRIP1, NRN1L, NSF, NSMCE1, NT5M, NTSR1, NTSR2, NUAK2, NUDT14, NUMA1, NUP214, NUP35, NUTM1, OAZ1, OBSCN, OGFOD2, OPTN, OR4D9, OSBPL1A, OSBPL2, OSM, OSR1, OTOP1, OVOL1, OXCT1, P2RX1, P2RX7, P2RY1, P2RY8, P4HB, PADI1, PADI2, PAH, PAK4, PALM, PAPLN, PARP11, PAX2, PAX8, PCBD2, PCDHGC5, PCGF3, PCMTD2, PDCD11, PDCD6IP, PDE6B, PDE6G, PDE9A, PDGFA, PDGFB, PDGFRL, PDIK1L, PDLIM7, PDPK1, PDZD7, PEAK3, PEAR1, PELO, PEPD, PER2, PERCC1, PEX11A, PEX11G, PEX6, PFN3, PGGHG, PHACTR1, PHB2, PHF19, PHGDH, PHLDB1, PHYHIP, PHYKPL, PIAS4, PIDD1, PIGQ, PIGX, PIK3AP1, PIK3CD, PIK3IP1, PIK3R2, PIM3, PIP5K1C, PITPNA, PKD1, PKDCC, PKP1, PKP3, PLAUR, PLB1, PLCB2, PLCD3, PLCH1, PLCH2, PLCXD1, PLD4, PLEC, PLEKHA2, PLEKHG5, PLPP2, PLPP7, PLPPR2, PLXNA1, PLXNA2, PLXNB1, PLXNB2, PMEPA1, PNKP, PNMA8B, PNOC, PNPLA6, PNPLA7, POLM, POLRMT, POR, POU2AF1, POU2F2, POU3F1, POU5F1, PPCDC, PPDPF, PPFIA4, PPP1R14A, PPP1R15A, PPP1R16A, PPP1R1B, PPP2R5C, PPP6R1, PPRC1, PRCD, PRDM1, PRDM16, PRDM8, PRDX5, PREX1, PRKAB1, PRKAG2, PRKAR1B, PRKCZ, PRKD2, PRMT7, PROB1, PRR15L, PRR20G, PRR35, PRR5, PRRT1B, PRSS27, PRSS3, PRSS38, PRSS57, PSD3, PSD4, PSMB9, PSMG3, PSTPIP1, PTCH1, PTDSS2, PTGDR2, PTGDS, PTK2B, PTK6, PTK7, PTP4A3, PTPN21, PTPN6, PTTG1IP, PUF60, PUM2, PVALEF, PWWP2B, QKI, QPRT, QRFP, QTGAL, QTRT1, RAB10, RAB40B, RAB5IF, RABAC1, RABEP1, RABL6, RAC2, RAD52, RADIL, RAI1, RALBP1, RALGAPA2, RANBP17, RAP1GAP, RAP2B, RAPGEF2, RARA, RARRES2, RASA3, RASAL3, RASD1, RASGRP2, RASGRP4, RASL10B, RASL11A, RASSF2, RBBP8NL, RBFOX1, RBFOX3, RBL1, RBM38, RBM5, RBPJL, RCCD1, RCN3, RCOR2, REC8, REEP2, REEP4, REPIN1, RETREG1, RETSAT, RFPL2, RFPL4B, RFX1, RGMA, RGPD5, RGS10, RGS12, RGS14, RGS3, RHBDL1, RHOF, RHOU, RHPN2, RILPL1, RIN3, RINL, RITA1, RMDN2, RMI2, RNASE1, RNASE11, RNF130, RNF166, RNF186, RNF208, RNF212, RNF216, RNF220, RNF223, RNF224, RNF38, RNF44, RNH1, ROR2, RPA1, RPH3AL, RPL19, RPL23A, RPL3, RPP30, RPS16, RPS6KA2, RPS6KL1, RPUSD1, RRBP1, RRP12, RRP7A, RSBN1L, RSRP1, RTEL1, RTKN, RTN1, RUNX1, RUNX3, RXFP4, RXRA, S1PR2, S1PR4, SACK1E, SACK1G, SAMD14, SAMD3, SAMD4A, SARDH, SARS1, SASH3, SBK1, SBNO2, SCAMP4, SCARB1, SCCPDH, SCG3, SCGB1A1, SCMH1, SCN2B, SCNN1A, SCNN1D, SCRIB, SCRN3, SCX, SDCCAG8, SDK1, SEC61B, SECTM1, SEL1L3, SELENBP1, SEMA3B, SEMA3F, SEMA4C, SEMA4D, SENP7, SEPTIN11, SEPTIN5, SEPTIN8, SEPTIN9, SERP2, SERPINF1, SERPINF2, SERTAD1, SERTAD2, SF3B1, SFPQ, SGO2, SGSM3, SH2B3, SH2D2A, SH2D3A, SH2D3C, SH3BP1, SH3BP2, SH3BP4, SH3GLB2, SH3PXD2A, SH3RF1, SH3TC1, SHANK2, SHANK3, SHC4, SHD, SHH, SHISA5, SHKBP1, SHOX, SHROOM1, SIAH3, SIGLEC10, SIPA1, SIPA1L3, SIRT3, SKI, SLC12A2, SLC12A4, SLC12A7, SLC13A2, SLC15A1, SLC16A5, SLC17A9, SLC19A1, SLC22A12, SLC25A10, SLC25A19, SLC25A34, SLC25A39, SLC25A42, SLC25A6, SLC26A1, SLC27A1, SLC29A3, SLC29A4, SLC2A4, SLC34A3, SLC35E4, SLC35F2, SLC35F5, SLC37A1, SLC38A10, SLC38A8, SLC39A14, SLC39A4, SLC44A2, SLC45A4, SLC46A1, SLC47A1, SLC4A2, SLC51A, SLC66A2, SLC67A1, SLC6A19, SLC6A7, SLC7A5, SLC9A3, SLCO4A1, SLK, SLURP2, SMARCC1, SMDT1, SMG9, SMIM14, SMIM21, SMIM24, SMIM38, SMOC2, SMPD3, SMTN, SNAI1, SNAP47, SNN, SNX18, SNX20, SNX5, SOD1, SOD3, SORBS2, SORCS2, SORD, SOWAHB, SOX13, SOX18, SP6, SPATA2, SPCS1, SPDYC, SPEN, SPHK2, SPINT2, SPIRE2, SPNS2, SPNS3, SPON2, SPPL2B, SPPL2C, SPRING1, SPSB1, SPTBN2, SPTLC1, SQSTM1, SRC, SRCIN1, SRMS, SRPK3, SRRM3, SSBP3, SSBP4, SSTR3, SSU72, ST14, ST3GAL2, STAB1, STAP2, STARD10, STK11, STK17B, STK32C, STOM, STT3B, STX4, SULT2B1, SUN1, SUN2, SUN5, SURF6, SYK, SYNGR2, SYNRG, SYT8, SYTL1, SYTL3, TACC1, TACC3, TACO1, TADA2B, TADA3, TAF4, TAGAP, TAMALIN, TANC2, TAOK1, TARDBP, TBATA, TBC1D1, TBC1D10C, TBC1D12, TBC1D16, TBKBP1, TBL1XR1, TBX10, TBX3, TBX4, TBXA2R, TCF20, TCF3, TCF7L1, TCF7L2, TDRD5, TEAD3, TECPR1, TEF, TEK, TERT, TESMIN, TEX101, TFAP2E, TFAP4, TFCP2L1, TFDP2, TFF3, THBS1, THOP1, THUMPD3, TICAM1, TIMCC, TINAGL1, TJP2, TJP3, TLCD4, TLE3, TLE5, TLE6, TMC3, TMC6, TMEM106B, TMEM11, TMEM132E, TMEM150B, TMEM177, TMEM181, TMEM205, TMEM230, TMEM238L, TMEM40, TMEM60, TMEM62, TMEM94, TMPRSS9, TNFAIP2, TNFRSF25, TNFRSF8, TNFSF9, TNK1, TNRC6A, TNS3, TOM1, TOMM20, TOP6BL, TP73, TPCN1, TPM4, TPP1, TPPP3, TPRN, TRABD, TRAF5, TRAF7, TRAPPC10, TRAPPC14, TRIM15, TRIM27, TRIM40, TRIM62, TRIM8, TRIP10, TRMT61A, TRPC4AP, TRPM2, TRPV4, TSEN2, TSHZ2, TSLIG2, TSN, TSNARE1, TSPAN18, TSPAN4, TSSC4, TSSK2, TST, TTC16, TTC23, TTC3, TTC34, TTC6, TTC7B, TTLL10, TTLL2, TTLL8, TTYH2, TUBA1C, TUBB4A, TULP4, TWSG1, TXN2, TXNDC5, TXNRD2, UAP1L1, UBAC1, UBALD1, UBAP2, UBE2I, UBE2L3, UBE2V1, UBE3C, UBP1, UCKL1, UCN, UCP3, UMOD, UNC5A, UNC93B1, UNCX, UNK, UNKL, UPK2, URGCP, USH1C, USP10, USP20, USP7, UTF1, VAC14, VASH2, VAV2, VDAC2, VDR, VGLL4, VIPR2, VMP1, VPS37B, VSIG10, VSIG2, VSTM1, VWA3B, VWF, WAPL, WASF2, WDR11, WDR13, WDR18, WDR5, WDR54, WDR97, WFIKKN2, WFS1, WNK2, WNK4, WNT5A, WNT5B, WNT7B, WSCD1, WWOX, WWTR1, XAB2, XG, XPO6, XRCC3, XXYLT1, XYLB, XYLT1, YJU2B, YWHAE, ZBP1, ZBTB43, ZBTB46, ZBTB7A, ZC3H3, ZCCHC14, ZDHHC11B, ZDHHC2, ZDHHC7, ZEB1, ZFHX3, ZFP36, ZFP42, ZFPM1, ZFR2, ZFTA, ZFYVE28, ZMIZ1, ZNF100, ZNF184, ZNF207, ZNF217, ZNF3, ZNF326, ZNF407, ZNF423, ZNF467, ZNF511, ZNF516, ZNF517, ZNF532, ZNF552, ZNF564, ZNF57, ZNF579, ZNF585B, ZNF608, ZNF648, ZNF710, ZNF75D, ZNF77, ZNF808, ZNF81, ZNRF4, ZSCAN25, ZSWIM4
Column: 41598_2025_29123_MOESM3_ESM.xlsx-Inflammation-ENSEMBL

Genes (1675): A4GALT, AACS, AADACL4, AARS1, ABCA2, ABCA7, ABCB8, ABCC1, ABCC3, ABHD16B, ABL1, ABLIM1, ABLIM2, ABO, ABR, ACACA, ACADS, ACAP1, ACAP3, ACBD5, ACE, ACHE, ACOXL, ACP7, ACSF2, ACSF3, ACSS2, ACTB, ACTN4, ACTR2, ADA2, ADAM15, ADAMTS13, ADAMTS17, ADAMTS2, ADAMTS7, ADAP1, ADARB1, ADAT3, ADCY3, ADCYAP1R1, ADD1, ADD3, ADGRB1, ADGRD1, ADGRG1, ADGRL1, ADISSP, ADSS1, ADTRP, AEBP1, AFAP1L1, AFF1, AFF2, AGAP1, AGAP2, AGO4, AGPAT2, AGPAT3, AGRN, AGTPBP1, AHNAK, AHNAK2, AKAP17A, AKR7A3, ALAD, AMBRA1, AMN, AMZ1, ANG, ANGEL2, ANGPTL4, ANKH, ANKRD11, ANKRD33B, ANKRD63, ANO2, ANO9, ANPEP, ANTKMT, ANXA9, AOPEP, AP2A2, AP4E1, APBB1IP, APOC4, APOL3, APRT, AQP1, ARAP3, ARHGAP22, ARHGAP25, ARHGAP27, ARHGAP30, ARHGAP33, ARHGAP39, ARHGAP45, ARHGAP8, ARHGDIG, ARHGEF1, ARHGEF10, ARHGEF16, ARHGEF18, ARHGEF28, ARHGEF37, ARID1B, ARID3A, ARID5A, ARMC9, ARSG, ART5, ASIC1, ASIC2, ASMTL, ASPG, ASPNAT, ASPRV1, ASPSCR1, ATAD3B, ATAD3C, ATCAY, ATG16L2, ATL2, ATOH1, ATP13A3, ATP2B4, ATP2C2, ATP5F1D, ATP6V0A1, ATP6V0A2, ATP6V0C, ATP6V1C2, ATP8B3, ATXN10, AXIN1, B3GALNT2, B3GNT3, B3GNT8, B4GALNT2, B4GALT7, BAHCC1, BAIAP2, BAIAP2L2, BARX2, BASP1, BCAT1, BCAT2, BCL11B, BCOR, BCR, BDH1, BHLHA9, BICRA, BIN2, BLTP3A, BMP15, BNIP3L, BOK, BRD1, BRD3, BRI3BP, BRME1, BRSK2, BTBD2, BUD31, C10orf105, C11orf24, C13orf46, C14orf180, C16orf78, C16orf86, C17orf67, C1QTNF5, C1QTNF8, C1orf105, C1orf116, C1orf159, C20orf204, C2CD4C, C2CD4D, C3, C6orf132, C6orf136, C8orf58, C9orf152, C9orf85, CABIN1, CABLES2, CACNA1A, CACNA1C, CACNA1G, CACNA1H, CACNA2D4, CACNB2, CACNG1, CACTIN, CALCB, CALML3, CALML4, CAMK2B, CAMK2G, CAMKK2, CANT1, CAPG, CAPN1, CAPN12, CAPN15, CAPN3, CAPNS1, CAPS, CAPSL, CARD10, CARD11, CARHSP1, CARMIL2, CASKIN1, CASTOR1, CASZ1, CAVIN4, CBARP, CBFA2T2, CBFA2T3, CBFB, CCDC102A, CCDC12, CCDC180, CCDC182, CCDC187, CCDC24, CCDC57, CCDC78, CCDC8, CCDC85C, CCDC88B, CCDC88C, CCDC9, CCDC9B, CCM2L, CCN6, CCND1, CCND3, CCR10, CCR7, CD2AP, CD2BP2, CD300A, CD37, CD74, CD81, CD82, CD93, CDC25A, CDC25B, CDC42EP1, CDC42EP2, CDC42EP4, CDCA7L, CDH22, CDH23, CDH3, CDH4, CDHR5, CDK11B, CDK18, CDK9, CDRT15L2, CDX2, CEACAM5, CELF5, CELSR1, CEND1, CEP112, CEP164, CEP170B, CEP192, CEP72, CERK, CES2, CFAP251, CFAP74, CFAP77, CFAP92, CFL1, CFLAR, CGB7, CHAC1, CHD1, CHGA, CHMP4B, CHN2, CIROZ, CLDN15, CLDN3, CLDN4, CLDN9, CLEC16A, CLEC2D, CLIC3, CLK2, CLMB, CLMP, CLPSL2, CLSTN1, CLTB, CMIP, CMKLR1, CMTM2, CNKSR1, CNNM4, CNPY1, COG1, COL13A1, COL14A1, COL18A1, COL23A1, COL2A1, COL4A2, COL5A1, COL6A2, COMT, COMTD1, COQ3, COQ6, COX4I1, COX4I2, COX7A1, CPEB3, CPLANE2, CPLX1, CPNE5, CPPED1, CPZ, CREB3L3, CRIP1, CRLF2, CRMP1, CRTC1, CSF3R, CSRNP2, CST3, CST7, CTBP1, CTBP2, CTCFL, CTDP1, CTDSP1, CTIF, CTSB, CTSZ, CTTN, CUX2, CXCL5, CXCR3, CXXC5, CYB561, CYB5D2, CYB5R3, CYCS, CYFIP1, CYP19A1, CYP26A1, CYP26B1, CYP2W1, CYP4F12, CYRIB, CYTH4, DAB2, DAG1, DAGLA, DAO, DAPK2, DAPK3, DAZAP1, DBN1, DBNDD1, DBP, DCAF6, DCBLD1, DCDC2C, DDA1, DEDD, DEF6, DENND1C, DENND3, DGKD, DGKQ, DGUOK, DHDH, DHRS4, DIP2A, DIP2C, DIPK1B, DISC1, DLGAP2, DLGAP4, DLK1, DNAAF5, DNAH1, DNAH10, DNAH14, DNAH17, DNAI1, DNAJA4, DNAJB12, DNASE1, DNMT3A, DOCK1, DOCK11, DOCK6, DOK3, DOK4, DOLPP1, DOT1L, DPEP1, DPF2, DPM2, DPP9, DPPA4, DRC11, DRC7, DRD3, DRD4, DTX1, DUOXA2, DUSP6, DUSP8, DVL1, EBF1, EBF4, EBI3, EBLN2, ECE1, ECEL1, ECH1, EDEM1, EDN2, EEF1D, EEIG1, EFNA1, EFNA2, EGFL7, EGLN2, EGR1, EGR3, EHBP1L1, EIF3D, EIF4E2, EIF4EBP3, ELF2, ELF3, ELF4, ELFN1, ELK3, ELL, ELMO1, ELMO3, ELN, ELP3, EML1, EML3, ENAH, ENG, ENGASE, ENPEP, ENPP2, ENTPD8, EP400, EPHB2, EPHB3, EPN1, EPOP, EPPK1, EPS15L1, EPS8L2, ERAS, ERCC6, ERCC6L, ERCC6L2, ERGIC3, ERICH1, ERN2, ERVH48-1, ESCO1, ESPN, ESRP2, ETS2, ETV3, EVA1C, EVL, EXD3, EXOC3L2, EXOC3L4, EXOC7, EXOSC4, EYA3, FAABTP, FAAP20, FAF2, FAM110A, FAM161A, FAM163B, FAM169A, FAM174B, FAM180B, FAM193A, FAM20C, FAM220A, FAM222A, FAM222B, FAM3A, FAM47E, FAM53A, FAM53B, FAM78A, FAM90A26, FARP1, FARP2, FASTK, FAXDC2, FBN3, FBRSL1, FBXL18, FBXL22, FBXL6, FBXO41, FBXW4, FBXW5, FCGBP, FFAR2, FGF3, FGFRL1, FGGY, FGR, FHAD1, FHIP2B, FHOD3, FIGNL2, FKRP, FLI1, FLII, FLNB, FMO5, FNBP1, FOXD2, FOXK2, FOXL1, FOXN3, FOXQ1, FOXRED2, FPGS, FRMD1, FRMD4A, FRMD4B, FSCN2, FUNDC2, FUOM, FZD5, FZR1, GABRG3, GABRP, GADD45B, GALNT2, GALNTL5, GALR1, GAPDH, GAS2L1, GAS6, GATA2, GATA5, GATA6, GBGT1, GCNT1, GDI2, GDPD3, GFI1, GFI1B, GGT6, GINS2, GIPC1, GK, GLE1, GLI2, GLI4, GLS, GLYCTK, GMDS, GNA11, GNA12, GNA15, GNG13, GOLPH3L, GPER1, GPR132, GPR137, GPR153, GPR26, GPR35, GPR75-ASB3, GPR84, GPRC5C, GPSM1, GPT, GRAMD4, GRB10, GREB1, GRHL3, GRIN2C, GRK6, GRM4, GRM6, GRSF1, GSE1, GSG1L, GSK3A, GSTO2, GTF2I, GTF2IRD1, GTF3A, GTF3C1, GUCY2D, H4C3, HAUS8, HCN2, HDAC10, HDAC4, HDHD3, HELZ2, HEXIM1, HEYL, HGFAC, HGS, HHEX, HIPK2, HIVEP3, HLX, HM13, HMG20B, HMOX1, HNF1A, HNF4A, HORMAD2, HOXA1, HOXA2, HOXA3, HOXA5, HOXA9, HOXB7, HOXB8, HOXB9, HOXD4, HPCAL1, HS3ST6, HS6ST1, HSD17B14, HSF5, HSH2D, HSPA4L, HSPB9, HSPG2, HTRA3, HUS1, HYLS1, ICAM3, ICE1, ID3, ID4, IDE, IDH3G, IER5, IFFO1, IFI6, IFITM1, IFITM5, IFNL4, IGF1R, IGF2BP1, IGF2BP3, IGFALS, IGFBP3, IGLL1, IKZF1, IKZF4, IL10, IL12RB1, IL17C, IL17RB, IL17RE, IL2RB, IL31RA, IL3RA, IL6R, INF2, ING2, INHBB, INO80D, INPP5A, INPP5D, INPPL1, INSIG1, INSR, INTS1, INTS6L, IP6K3, IQCK, IRAK1, IRF2BPL, IRF8, IRS2, ISM2, ISYNA1, ITGA3, ITGAM, ITGAX, ITGB1BP1, ITGB2, ITGB4, ITGB7, ITM2C, ITPA, ITPK1, ITPKA, ITPR2, JAG2, JAK3, JAKMIP3, JCAD, JMJD8, JMY, JOSD2, KANK1, KANK2, KANK4, KANSL1, KAT8, KBTBD12, KCNE5, KCNF1, KCNMA1, KCNQ1, KCNQ2, KCTD15, KCTD17, KCTD2, KDELR2, KDM2A, KDM4B, KHDC4, KHSRP, KIAA0232, KIAA0930, KIAA1614, KIAA2012, KIAA2013, KIF26A, KIF26B, KIFC3, KLC1, KLF13, KLF2, KLF5, KLHDC4, KLHDC7B, KLHL23, KLHL26, KLHL32, KLHL33, KLHL6, KLHL8, KRT20, KRT8, KRTAP5-11, KRTCAP3, KSR1, LAIR2, LAMA3, LAMA5, LAMB3, LAMC3, LANCL2, LARGE2, LAT2, LBH, LCK, LCN15, LCP1, LCT, LDHB, LDLRAD3, LDLRAD4, LDLRAP1, LEP, LFNG, LGALS3BP, LGALS4, LGMN, LHPP, LHX6, LIAS, LIG1, LIMK1, LIMK2, LLGL2, LMAN1L, LMO1, LMO2, LMTK1, LMX1B, LOC102724652, LOC400499, LOC728743, LOXL3, LRCH3, LRFN1, LRFN3, LRFN4, LRP1, LRRC28, LRRC37A3, LRRC43, LRRC73, LRRIQ3, LRRN2, LSAMP, LSM14A, LSP1, LTA, LTB4R, LTBP3, LTBR, LTK, LUZP4, LY6H, LY6L, LYL1, MACROD1, MAD1L1, MADCAM1, MAF, MAFK, MAG, MAMSTR, MAN2A2, MANBAL, MAP2K2, MAP3K2, MAP7D1, MAPK1, MAPK15, MAPKAPK3, MARCKS, MAST1, MATR3, MBNL1, MBP, MCC, MCF2L, MCRIP2, ME1, MED13, MED15, MEF2C, MEGF6, MEIG1, MEIS1, METRNL, MEX3D, MFHAS1, MFNG, MFSD6L, MGAT1, MGAT5B, MGLL, MGST2, MIB2, MICAL3, MICALL1, MICALL2, MIER2, MINDY1, MISP, MISP3, MKRN1, MLC1, MLLT1, MMP14, MMRN2, MN1, MNT, MOB1A, MOB3A, MORC3, MORN3, MOV10L1, MPP7, MRGPRG, MROH6, MRPL11, MRPL23, MRPL38, MSC, MSH6, MSLN, MST1R, MTA1, MTF2, MTHFD1L, MTMR9, MTSS1, MTUS1, MUC5AC, MUC5B, MVK, MVP, MYBL1, MYBPC2, MYCBP2, MYEOV, MYH10, MYH11, MYH14, MYH9, MYL10, MYLK, MYO10, MYO15B, MYO1C, MYO1G, MYO5B, MYO9B, MYRF, MZB1, N4BP1, NAA10, NACC2, NADK, NAGK, NAGLU, NAV1, NCOR2, NCS1, NDP, NDUFB11, NEIL1, NEU4, NEURL1, NEUROD6, NFAM1, NFATC1, NFATC2, NFE2L3, NFIA, NFIX, NFKBIA, NGEF, NHERF2, NHS, NHSL1, NHSL3, NIBAN2, NKAP, NLRC3, NLRP6, NOB1, NOL11, NOL4L, NOP14, NOSIP, NOTCH1, NPEPPS, NR4A2, NR5A1, NRARP, NRGN, NRIP1, NRN1L, NSF, NSMCE1, NT5M, NTSR1, NTSR2, NUAK2, NUDT14, NUMA1, NUP214, NUP35, NUTM1, OAZ1, OBSCN, OGFOD2, OPTN, OR4D9, OSBPL1A, OSBPL2, OSM, OSR1, OTOP1, OVOL1, OXCT1, P2RX1, P2RX7, P2RY1, P2RY8, P4HB, PADI1, PADI2, PAH, PAK4, PALM, PAPLN, PARP11, PAX2, PAX8, PCBD2, PCDHGC5, PCGF3, PCMTD2, PDCD11, PDCD6IP, PDE6B, PDE6G, PDE9A, PDGFA, PDGFB, PDGFRL, PDIK1L, PDLIM7, PDPK1, PDZD7, PEAK3, PEAR1, PELO, PEPD, PER2, PERCC1, PEX11A, PEX11G, PEX6, PFN3, PGGHG, PHACTR1, PHB2, PHF19, PHGDH, PHLDB1, PHYHIP, PHYKPL, PIAS4, PIDD1, PIGQ, PIGX, PIK3AP1, PIK3CD, PIK3IP1, PIK3R2, PIM3, PIP5K1C, PITPNA, PKD1, PKDCC, PKP1, PKP3, PLAUR, PLB1, PLCB2, PLCD3, PLCH1, PLCH2, PLCXD1, PLD4, PLEC, PLEKHA2, PLEKHG5, PLPP2, PLPP7, PLPPR2, PLXNA1, PLXNA2, PLXNB1, PLXNB2, PMEPA1, PNKP, PNMA8B, PNOC, PNPLA6, PNPLA7, POLM, POLRMT, POR, POU2AF1, POU2F2, POU3F1, POU5F1, PPCDC, PPDPF, PPFIA4, PPP1R14A, PPP1R15A, PPP1R16A, PPP1R1B, PPP2R5C, PPP6R1, PPRC1, PRCD, PRDM1, PRDM16, PRDM8, PRDX5, PREX1, PRKAB1, PRKAG2, PRKAR1B, PRKCZ, PRKD2, PRMT7, PROB1, PRR15L, PRR20G, PRR35, PRR5, PRRT1B, PRSS27, PRSS3, PRSS38, PRSS57, PSD3, PSD4, PSMB9, PSMG3, PSTPIP1, PTCH1, PTDSS2, PTGDR2, PTGDS, PTK2B, PTK6, PTK7, PTP4A3, PTPN21, PTPN6, PTTG1IP, PUF60, PUM2, PVALEF, PWWP2B, QKI, QPRT, QRFP, QTGAL, QTRT1, RAB10, RAB40B, RAB5IF, RABAC1, RABEP1, RABL6, RAC2, RAD52, RADIL, RAI1, RALBP1, RALGAPA2, RANBP17, RAP1GAP, RAP2B, RAPGEF2, RARA, RARRES2, RASA3, RASAL3, RASD1, RASGRP2, RASGRP4, RASL10B, RASL11A, RASSF2, RBBP8NL, RBFOX1, RBFOX3, RBL1, RBM38, RBM5, RBPJL, RCCD1, RCN3, RCOR2, REC8, REEP2, REEP4, REPIN1, RETREG1, RETSAT, RFLNA, RFPL2, RFPL4B, RFX1, RGMA, RGPD5, RGS10, RGS12, RGS14, RGS3, RHBDL1, RHOF, RHOU, RHPN2, RILPL1, RIN3, RINL, RITA1, RMDN2, RMI2, RNASE1, RNASE11, RNF130, RNF166, RNF186, RNF208, RNF212, RNF216, RNF220, RNF223, RNF224, RNF38, RNF44, RNH1, ROR2, RPA1, RPH3AL, RPL19, RPL23A, RPL3, RPP30, RPS16, RPS6KA2, RPS6KL1, RPUSD1, RRBP1, RRP12, RRP7A, RSBN1L, RSRP1, RTEL1, RTKN, RTN1, RUNX1, RUNX3, RXFP4, RXRA, S1PR2, S1PR4, SACK1E, SACK1G, SAMD14, SAMD3, SAMD4A, SARDH, SARS1, SASH3, SBK1, SBNO2, SCAMP4, SCARB1, SCCPDH, SCG3, SCGB1A1, SCMH1, SCN2B, SCNN1A, SCNN1D, SCRIB, SCRN3, SCX, SDCCAG8, SDK1, SEC61B, SECTM1, SEL1L3, SELENBP1, SEMA3B, SEMA3F, SEMA4C, SEMA4D, SENP7, SEPTIN11, SEPTIN5, SEPTIN8, SEPTIN9, SERP2, SERPINF1, SERPINF2, SERTAD1, SERTAD2, SF3B1, SFPQ, SGO2, SGSM3, SH2B3, SH2D2A, SH2D3A, SH2D3C, SH3BP1, SH3BP2, SH3BP4, SH3GLB2, SH3PXD2A, SH3RF1, SH3TC1, SHANK2, SHANK3, SHC4, SHD, SHH, SHISA5, SHKBP1, SHOX, SHROOM1, SIAH3, SIGLEC10, SIPA1, SIPA1L3, SIRT3, SKI, SLC12A2, SLC12A4, SLC12A7, SLC13A2, SLC15A1, SLC16A5, SLC17A9, SLC19A1, SLC22A12, SLC25A10, SLC25A19, SLC25A34, SLC25A39, SLC25A42, SLC25A6, SLC26A1, SLC27A1, SLC29A3, SLC29A4, SLC2A4, SLC34A3, SLC35E4, SLC35F2, SLC35F5, SLC37A1, SLC38A10, SLC38A8, SLC39A14, SLC39A4, SLC44A2, SLC45A4, SLC46A1, SLC47A1, SLC4A2, SLC51A, SLC66A2, SLC67A1, SLC6A19, SLC6A7, SLC7A5, SLC9A3, SLCO4A1, SLK, SLURP2, SMARCC1, SMDT1, SMG9, SMIM14, SMIM21, SMIM24, SMIM38, SMOC2, SMPD3, SMTN, SNAI1, SNAP47, SNN, SNX18, SNX20, SNX5, SOD1, SOD3, SORBS2, SORCS2, SORD, SOWAHB, SOX13, SOX18, SP6, SPATA2, SPCS1, SPDYC, SPEN, SPHK2, SPINT2, SPIRE2, SPNS2, SPNS3, SPON2, SPPL2B, SPPL2C, SPRING1, SPSB1, SPTBN2, SPTLC1, SQSTM1, SRC, SRCIN1, SRMS, SRPK3, SRRM3, SSBP3, SSBP4, SSTR3, SSU72, ST14, ST3GAL2, STAB1, STAP2, STARD10, STK11, STK17B, STK32C, STOM, STT3B, STX4, SULT2B1, SUN1, SUN2, SUN5, SURF6, SYK, SYNGR2, SYNRG, SYT8, SYTL1, SYTL3, TACC1, TACC3, TACO1, TADA2B, TADA3, TAF4, TAGAP, TAMALIN, TANC2, TAOK1, TARDBP, TBATA, TBC1D1, TBC1D10C, TBC1D12, TBC1D16, TBKBP1, TBL1XR1, TBX10, TBX3, TBX4, TBXA2R, TCF20, TCF3, TCF7L1, TCF7L2, TDRD5, TEAD3, TECPR1, TEF, TEK, TERT, TESMIN, TEX101, TFAP2E, TFAP4, TFCP2L1, TFDP2, TFF3, THBS1, THOP1, THUMPD3, TICAM1, TIMCC, TINAGL1, TJP2, TJP3, TLCD4, TLE3, TLE5, TLE6, TMC3, TMC6, TMEM106B, TMEM11, TMEM132E, TMEM150B, TMEM177, TMEM181, TMEM205, TMEM230, TMEM238L, TMEM40, TMEM60, TMEM62, TMEM94, TMPRSS9, TNFAIP2, TNFRSF25, TNFRSF8, TNFSF9, TNK1, TNRC6A, TNS3, TOM1, TOMM20, TOP6BL, TP73, TPCN1, TPM4, TPP1, TPPP3, TPRN, TRABD, TRAF5, TRAF7, TRAPPC10, TRAPPC14, TRIM15, TRIM27, TRIM40, TRIM62, TRIM8, TRIP10, TRMT61A, TRPC4AP, TRPM2, TRPV4, TSEN2, TSHZ2, TSLIG2, TSN, TSNARE1, TSPAN18, TSPAN4, TSSC4, TSSK2, TST, TTC16, TTC23, TTC3, TTC34, TTC6, TTC7B, TTLL10, TTLL2, TTLL8, TTYH2, TUBA1C, TUBB4A, TULP4, TWSG1, TXN2, TXNDC5, TXNRD2, UAP1L1, UBAC1, UBALD1, UBAP2, UBE2I, UBE2L3, UBE2V1, UBE3C, UBP1, UCKL1, UCN, UCP3, UMOD, UNC5A, UNC93B1, UNCX, UNK, UNKL, UPK2, URGCP, USH1C, USP10, USP20, USP7, UTF1, VAC14, VASH2, VAV2, VDAC2, VDR, VGLL4, VIPR2, VMP1, VPS37B, VSIG10, VSIG2, VSTM1, VWA3B, VWF, WAPL, WASF2, WDR11, WDR13, WDR18, WDR5, WDR54, WDR97, WFIKKN2, WFS1, WNK2, WNK4, WNT5A, WNT5B, WNT7B, WSCD1, WWOX, WWTR1, XAB2, XPO6, XRCC3, XXYLT1, XYLB, XYLT1, YJU2B, YWHAE, ZBP1, ZBTB43, ZBTB46, ZBTB7A, ZC3H3, ZCCHC14, ZDHHC11B, ZDHHC2, ZDHHC7, ZEB1, ZFHX3, ZFP36, ZFP42, ZFPM1, ZFR2, ZFTA, ZFYVE28, ZMIZ1, ZNF100, ZNF184, ZNF207, ZNF217, ZNF3, ZNF326, ZNF407, ZNF423, ZNF467, ZNF511, ZNF516, ZNF517, ZNF532, ZNF552, ZNF564, ZNF57, ZNF579, ZNF585B, ZNF608, ZNF648, ZNF710, ZNF75D, ZNF77, ZNF808, ZNF81, ZNRF4, ZSCAN25, ZSWIM4
Column: 41598_2025_29123_MOESM3_ESM.xlsx-Inflammation-SYMBOL

Paper: PMC12827257 (part 1 of 2)
